Source: Rummagene, which extracts columns of genes from supplementary tables. Genes are given as human symbols even where the study used another organism, and not in the table's order.

Genes (7): APP BCL6 JUND LEF1 MYB STAT3 ZBTB16
Column: 41598_2020_Article_79740.nxml--Module_name
Caption: infectious-disease pathways, but it did not contain cytokine genes (Supplementary Fig. 1, Supplementary Table **2**)  Neuron modules AD1/N1 are predicted to be targeted by differentially expressed TFsAD1JUNDZBTB16STAT3MYBN1BCL6LEF1

Genes (1240): AAGAB AARS1 AASDHPPT ABHD10 ABHD14A ABI2 ABLIM2 ABRACL ACOT7 ACP1 ACSL3 ACTL6B ACTR10 ACTR2 ACTR3B ACTR6 ACVR1B ACYP2 ADAM11 ADAM22 ADAM23 ADARB1 ADCY1 ADCYAP1 AFG3L2 AGGF1 AGK AK5 AKAP11 AKAP6 ALAS1 ALDOA ALS2 AMN1 AMPH ANK2 ANKMY2 ANKRD29 ANKRD46 ANO3 ANO5 ANXA6 AP1AR AP1M1 AP2A1 AP2A2 AP2M1 AP2S1 AP3M2 AP3S1 AP5M1 APBA1 APBA2 APEX1 API5 APMAP APPBP2 AR ARCN1 ARF3 ARFGEF1 ARFGEF2 ARHGAP44 ARHGDIG ARHGEF1 ARHGEF10 ARHGEF3 ARHGEF7 ARHGEF9 ARK2N ARL6IP1 ARL8B ARMCX2 ARPC3 ARPC5L ARPP21 ASAH2B ASNS ASNSD1 ASPHD2 ATAD1 ATCAY ATF2 ATG5 ATL1 ATP13A2 ATP1A1 ATP2A2 ATP2B1 ATP2B2 ATP2B3 ATP6AP1 ATP6AP2 ATP6V0A1 ATP6V0C ATP6V0D1 ATP6V1A ATP6V1B2 ATP6V1C1 ATP6V1D ATP6V1E1 ATP6V1F ATP6V1G2 ATP8A2 ATR ATRN ATRNL1 ATRX ATXN7L3B AUH AVL9 AZIN1 B3GALNT1 B3GALT2 B4GALT6 BABAM1 BAG4 BASP1 BBS7 BCAS2 BCAS4 BCAT1 BCL11A BECN1 BEND5 BEND6 BEX1 BEX2 BEX4 BEX5 BGN BLCAP BLOC1S2 BLTP3B BMERB1 BMPER BMPR2 BSCL2 BSN BTBD1 BTBD10 BTF3L4 BTRC BZW2 C11orf87 C17orf58 C17orf75 C1orf216 C1orf52 C2CD2L C2CD5 C2orf80 C3orf80 C5orf22 C6orf120 C9orf72 CA10 CAB39 CABP1 CACNA2D1 CACNA2D3 CACNB2 CACNB4 CACNG3 CACYBP CADPS CADPS2 CALB1 CALM1 CALN1 CAMK1 CAMK1G CAMK4 CAMKK1 CAMKV CAMSAP2 CAND1 CAP2 CAPRIN2 CBLN2 CBLN4 CBX7 CCDC6 CCDC85A CCK CCKBR CCNDBP1 CCNT2 CCSAP CCT4 CCT6A CCT7 CCT8 CD200 CD99L2 CDC123 CDC42SE2 CDH10 CDH13 CDH18 CDK14 CDK17 CDK20 CDK5 CDK5R1 CDK7 CDS1 CELF2 CELF5 CEP15 CERS6 CERT1 CHCHD2 CHGA CHGB CHL1 CHM CHMP5 CHN1 CHP1 CHRM1 CHRM3 CHST1 CIAPIN1 CISD1 CKAP5 CKMT1A CLCN3 CLCN4 CLINT1 CLSTN1 CLSTN2 CLSTN3 CLTC CMAS CMSS1 CNIH3 CNKSR2 CNOT7 CNR1 CNRIP1 CNST CNTN1 CNTN3 CNTNAP2 COPG1 COPS2 COPS3 COPS4 COPS7A COPS8 COPZ2 COQ10B COX5A COX6C COX7A2 COX7A2L COX7B COX7C COXFA4 CPLX1 CPLX2 CPNE9 CRBN CREG2 CRYM CSNK2A1 CSRNP2 CTDSP1 CUL1 CUL4B CUL5 CX3CL1 CYCS CYP4X1 CYRIA CYRIB DACH2 DCAF6 DCLK1 DCLRE1A DCTN1 DCTN3 DCTN6 DCUN1D4 DDHD2 DDX1 DDX25 DDX41 DENND5B DHX30 DIRAS1 DIRAS2 DLAT DLD DLG3 DLGAP1 DLGAP2 DMXL2 DNAJA2 DNAJA3 DNAJB14 DNAJC12 DNAJC5 DNAJC6 DNM1 DNM1L DNM3 DOCK3 DOCK6 DOK6 DPP10 DPP6 DPY30 DSTN DTD1 DYNC1I1 DYNC1LI1 DYNLL1 DYNLT3 DYRK1A EAPP EBAG9 EBNA1BP2 EEF1A2 EEF1E1 EEIG2 EFNB3 EFR3A EHD2 EHD3 EID1 EID2 EIF1B EIF2AK1 EIF3K EIF4A2 EIF4E3 EIF5A2 ELAVL4 ELMOD1 ELOVL4 ELP3 EMC3 EMC4 ENC1 ENO2 ENOPH1 ENTPD3 ENTPD4 ENTPD6 EPB41L1 EPB41L3 EPDR1 EPHA4 EPHA5 EPHX4 EPM2AIP1 EPS15 ERLEC1 ESD ETNK1 EXOC8 EXTL2 FAIM2 FAM111A FAM117B FAM131A FAM13A FAM161B FAM162A FAM168B FAM169A FAM174A FAM199X FAM20B FAM216A FAM217B FAM220A FAM3C FAM81A FARSA FARSB FAXC FBXL2 FBXO28 FBXO34 FBXW7 FEM1B FGF12 FGF13 FGF14 FH FHL2 FIBP FIG4 FKBP1B FKBP3 FLNA FLRT3 FOCAD FRMPD4 FRRS1L FRY FUCA1 FUNDC1 FXYD6 FYCO1 FZD3 G3BP2 GABARAPL1 GABBR2 GABRA1 GABRA4 GABRB2 GABRD GABRG2 GAD1 GAP43 GAPDH GDAP1 GET3 GFM1 GFOD2 GFPT1 GHITM GJA4 GLO1 GLOD4 GLRB GLRX GLS GLS2 GLT1D1 GNB1 GNG2 GNG3 GNL3 GOLT1B GOPC GOT1 GOT2 GPBP1 GPD1L GPI GPLD1 GPM6A GPR158 GPR22 GPRASP1 GPRASP3 GRAMD1B GRIA1 GRIA2 GRIA3 GRIA4 GRIK2 GRIN2A GRM5 GRM7 GSDMD GSK3B GSKIP GSPT2 GSS GSTA4 GTF2B GTF2H1 GULP1 H2AZ1 HABP4 HACE1 HAPLN4 HCCS HCN1 HDAC7 HDAC9 HEATR5B HECTD1 HECW1 HENMT1 HERC1 HERC3 HIGD1A HINT1 HIP1R HK1 HLF HMCES HMGN4 HMOX2 HOOK1 HPCAL4 HPRT1 HS3ST2 HSDL1 HSPA12A HSPA13 HSPA4L HSPA9 HSPB3 HSPG2 HYCC2 IARS1 ICA1 ICAM5 IDH3B IDH3G IMMT IMP3 INA INPP4A INPP5F INSIG2 IP6K1 IPCEF1 IPO5 IPO7 IQSEC1 ISCA1 ISCU ITFG1 ITPR1 JAZF1 JPH1 JPH3 KALRN KCNA2 KCNAB1 KCNAB2 KCNB1 KCND2 KCND3 KCNIP4 KCNJ3 KCNJ6 KCNQ3 KCNQ5 KCNS1 KCNV1 KCTD1 KDM6B KGD4 KIAA0513 KIAA1191 KIAA1549L KIF21A KIF3A KIF3C KIFAP3 KLC1 KLHL12 KLHL42 KLHL7 KPNA3 KPNA4 KPNA5 KRAS KSR2 L1CAM LAGE3 LAMP5 LDB2 LDOC1 LGALSL LHFPL4 LIN7A LIN7B LMBRD2 LMO4 LMTK2 LNX1 LONRF2 LRFN5 LRP11 LRPPRC LRRC40 LRRC49 LRRC7 LRRC8B LSM11 LTN1 LYSMD2 LZTFL1 MAD2L1BP MADD MAGED1 MAGEE1 MAGEH1 MAL2 MAP1S MAP2 MAP2K1 MAP2K4 MAPK1 MAPK10 MAPK6 MAPK9 MAPKAPK2 MAPRE3 MARCHF5 MARK1 MAST3 MAT2B MATR3 MAVS MBTPS2 MCAT MCF2 MDH1 MDH2 MEAF6 MEF2A MEF2D METAP1 MGST3 MICAL2 MICU1 MIF MKKS MLF2 MLLT11 MMADHC MOAP1 MOB4 MORF4L1 MORF4L2 MPC2 MPP1 MPPED1 MRAP2 MREG MRPL15 MRPL3 MRPL32 MRPL35 MRPS27 MRPS30 MRPS33 MRPS35 MTA3 MTCH1 MTMR4 MTMR6 MTMR9 MTX2 MYADM MYG1 MYH10 MYO5A MYSM1 MYT1L NAA20 NAA30 NALF1 NAP1L2 NAP1L3 NAP1L5 NAPA NAPB NAPG NARS1 NAV3 NBEA NCALD NCDN NCEH1 NCKAP1 NCKIPSD NCOA7 NDEL1 NDFIP1 NDFIP2 NDN NDRG3 NDRG4 NDUFA12 NDUFA5 NDUFA8 NDUFA9 NDUFAB1 NDUFAF4 NDUFAF5 NDUFB6 NDUFC2 NDUFS2 NDUFS4 NDUFV2 NECAB3 NECAP1 NEDD4L NEFH NEFM NEGR1 NELL1 NELL2 NES NETO1 NEUROD6 NFIA NFU1 NFYC NGEF NGRN NIBAN2 NICN1 NIF3L1 NIPSNAP1 NKIRAS1 NKRF NLK NME1 NME4 NMNAT2 NNT NOL4 NOLC1 NOTCH1 NOVA1 NPTN NPTX1 NPTXR NR1D2 NREP NRN1 NRSN1 NRXN1 NRXN3 NSG1 NUAK1 NUDCD3 NUDT11 NUDT21 OAT OBI1 OCRL OGDHL OLA1 OLFM1 OLFM3 OPA1 OPCML OPN3 ORC4 ORC5 OXCT1 OXR1 P4HTM PABPC1L2A PACSIN1 PAFAH1B1 PAIP2 PAK1 PAK3 PAK4 PAM PANK1 PANK3 PAPSS1 PARP8 PBX1 PCDH8 PCMT1 PCNP PCP4 PCP4L1 PCSK1 PCSK2 PDE1A PDE2A PDHB PDHX PDK3 PDP1 PDS5B PDXP PEG3 PELI3 PEX11B PFKM PFN2 PGAM1 PGAP4 PGBD5 PGK1 PGM2L1 PGRMC1 PHTF1 PHYHIP PI4KA PIK3CB PIN1 PIP4K2C PIP5K1B PITHD1 PITPNA PJA2 PKIA PKM PLAA PLCB1 PLCL2 PLD3 PLEKHA1 PLEKHB2 PLK2 PLXNA4 PLXNC1 PMPCB PNMA1 PNMA2 PNMA3 POLE3 POLR2B POLR2K POLR3A POLR3F POMGNT2 POP4 POP7 PPEF1 PPIA PPIP5K2 PPM1A PPM1H PPM1L PPME1 PPP1R12A PPP1R13L PPP1R2 PPP1R7 PPP1R9A PPP2CA PPP2R1A PPP2R2B PPP2R5C PPP3CB PPP4R4 PPP5C PPT1 PRDX2 PRDX5 PREP PREPL PRICKLE2 PRKACB PRKAR1A PRKAR1B PRKAR2B PRKCB PRKCE PRKCZ PRPS2 PSD3 PSEN2 PSMA1 PSMA5 PSMC2 PSMC6 PSMD10 PSMD12 PSMD14 PSMD8 PSMG1 PSMG3 PTDSS1 PTK2B PTPRN PTPRN2 PTPRT PTS PVALB QPCT RAB11A RAB13 RAB15 RAB18 RAB1A RAB22A RAB27B RAB2A RAB39B RAB3A RAB3C RAB40C RAB6A RAB6B RAB9B RABGAP1L RAD23B RAE1 RALYL RAN RANBP6 RANBP9 RAP1GDS1 RAP2A RAPGEF2 RASGRF2 RBCK1 RBFOX1 RBFOX2 RBM18 RBP4 RCAN2 RCN2 RCOR3 REEP1 REEP5 RELL2 REPS2 RFK RFX1 RGL3 RGS2 RGS4 RGS7 RGS7BP RHBDD2 RHEB RHOT1 RIMBP2 RIMS3 RIT2 RLIM RNF11 RNF128 RNF175 RNF187 RNF38 RNF41 RNF6 RNFT2 RNMT RNPEPL1 ROBO2 ROCK1 ROM1 RPE RPH3A RPS6KC1 RRAGA RRAGB RSL24D1 RTCA RTN1 RTN3 RTN4 RUNDC3A RUNDC3B RUSC1 RXFP1 RYR2 SACM1L SACS SAE1 SATB1 SATB2 SC5D SCAI SCAMP1 SCAMP5 SCG2 SCG5 SCN1A SCN2A SCN2B SCN3B SCN4B SCOC SDAD1 SDHA SDHB SDR16C5 SEC23A SEH1L SERINC1 SERPINI1 SERTM1 SEZ6L2 SGSM1 SGTB SH2D5 SH3BGRL2 SH3GL2 SKP1 SLBP SLC12A5 SLC12A7 SLC16A14 SLC17A7 SLC25A12 SLC25A14 SLC25A22 SLC25A3 SLC25A32 SLC25A4 SLC25A40 SLC25A44 SLC25A46 SLC25A5 SLC2A13 SLC30A9 SLC35B4 SLC35F3 SLC39A10 SLC41A2 SLC45A1 SLC4A1AP SLC4A3 SLC9A6 SLIT1 SLIT3 SLITRK3 SLITRK4 SLU7 SMAP2 SMIM13 SMIM43 SMYD2 SMYD3 SNAP25 SNAP91 SNAPC5 SNCA SNCB SNRK SNRPE SNRPN SNX10 SOD1 SORBS3 SORCS3 SPAG7 SPCS1 SPHKAP SPIN1 SPINT2 SPOCK1 SPRYD7 SRRM4 SRSF12 SSBP1 SSH1 SSX2IP ST3GAL5 ST6GALNAC5 ST8SIA5 STAM STAT4 STAU2 STEAP2 STK24 STMN2 STMN3 STOML1 STS STX1B STX6 STX7 STXBP1 STXBP5L STYK1 SUCLA2 SULT4A1 SUMO1 SUSD4 SV2A SV2B SVOP SYBU SYDE1 SYN2 SYNGR1 SYNGR3 SYNJ1 SYT13 SYT2 SYT3 SYT4 TAB3 TADA1 TAF7 TAFA1 TAFA2 TAGLN3 TANC2 TBC1D30 TBC1D7 TBC1D9 TBCC TBK1 TBX2 TCEAL1 TCEAL7 TCEAL8 TCERG1 TERF2IP TESPA1 THOC7 THRB THY1 THYN1 TIAM2 TIMM17A TIPRL TLK1 TM2D2 TM2D3 TMEM126B TMEM130 TMEM132D TMEM14A TMEM150A TMEM151B TMEM178B TMEM196 TMEM25 TMEM33 TMEM60 TMEM70 TMOD2 TMX3 TMX4 TOLLIP TOM1L1 TOMM20 TOMM34 TOMM5 TPD52 TPI1 TPRG1L TRAPPC13 TRAPPC6B TRIM23 TRIM36 TRIM37 TRIM46 TRIM56 TRIOBP TRIP10 TRMT10C TRNP1 TRUB1 TSNAX TSPAN13 TSPAN5 TSPYL1 TSPYL4 TSPYL5 TSTD1 TTC8 TUBA1B TUBA4A TUBB2A TUBB3 TUSC3 TXNDC9 TXNL1 UBA5 UBE2E3 UBE2Q1 UBE2QL1 UBE2V2 UBFD1 UBL7 UBP1 UBQLN1 UBR1 UBR3 UBR7 UBXN2B UCHL1 UGCG UGP2 UHMK1 UNC13A UNC5D UNC79 UNC80 UQCRC1 UQCRC2 UQCRH USP11 USP33 UTP18 VAMP1 VBP1 VCPIP1 VCPKMT VDAC1 VDAC2 VDAC3 VMA21 VPS13A VPS26B VPS29 VPS33B VPS35 VPS36 VSNL1 VSTM2A VSTM2L VTA1 WASF1 WASF2 WASL WDR47 WDR7 WIPF3 WNK2 WSB2 XK XPO7 XPR1 XRCC6 YARS1 YME1L1 YPEL5 YWHAG YWHAH YWHAZ ZBTB11 ZBTB18 ZC3H15 ZDHHC17 ZER1 ZFAND1 ZFAND2A ZFYVE27 ZNF184 ZNF25 ZNF365 ZNF462 ZNF512 ZNF529 ZNF540 ZNF711 ZRANB2 ZYG11B
Column: 41598_2020_79740_MOESM2_ESM.xlsx-FGCN_from_AD_and_Normal_samples-AD1
Caption: between the AD and control samples using a formula modified from Lui et al. **2**  Supplementary Table 2

Genes (196): ACKR3 ACSS1 ACSS3 AHNAK AIFM3 ALDH4A1 ANO6 ANXA5 AQP4 ARHGAP31 ARHGEF10 ARHGEF26 ARHGEF40 ARHGEF6 BCAR3 BCL7C C16orf89 CALD1 CARD8 CD81 CDC42EP4 CERS1 CPNE3 CSRP1 CTDSP1 CTDSP2 CYBRD1 DAG1 DDAH2 DDR1 DTNA DTX3L ECE1 EFCAB14 EFEMP2 EIF4EBP2 EMID1 EMX2 EPN2 EPS8 ERBB2 ERLIN2 FAM107A FAM167A FBXL7 FCGRT FERMT2 FGFR3 FNBP1 FOXC1 FOXO1 FYCO1 GABRG1 GJA1 GMPR GNA12 GNG12 GPR37L1 GPRC5B GPRC5C GPT2 HDAC1 HEPACAM HEPH HIP1 HIP1R HSDL2 ID4 INPPL1 IRAG1 ITGA6 ITGB5 ITPKB KANK1 KANK2 KAT2B KCNN3 KIF13A KLF3 LAMB2 LFNG LRIG1 LRP10 LRP4 MAPRE1 MCL1 MERTK METRN MLC1 MPST MRO MSI2 MSN MTM1 MYD88 MYO10 MYOF NACC2 NDRG2 NECAP2 NEK6 NEO1 NFIA NHSL1 NOTCH1 NOTCH2 NPAS3 NXN ORAI3 PALLD PARD3 PAX6 PBXIP1 PDLIM5 PHGDH PHLPP1 PITPNC1 PLEKHB1 PLEKHO2 PLSCR4 PLTP PLXNB1 PLXNB2 PON2 PPARA PRDX6 PREX1 PREX2 PTBP1 PTPRZ1 PTTG1IP PXDC1 PXN RAB13 RAB31 RAI14 RAMP1 RAPGEF3 RFX4 RGL2 RGS3 RHBDF1 RHOBTB3 RHOC RHPN2 RIN2 RNF135 RRAS S1PR1 S1PR3 SALL1 SDC2 SERPINB6 SFXN5 SLC16A9 SLC25A18 SLC27A1 SLC44A2 SLC9A9 SMOX SNTA1 SORBS1 SOX9 SRGAP1 STAT3 STOM STON2 TBL1X TEAD1 TEP1 TGFBR3 TJP1 TMEM176A TMT1A TNFRSF1A TNS3 TOB2 TP53BP2 TPD52L1 TRAF3IP2 TRIP6 TSPAN4 TTYH1 VIM WASF2 WBP1L WFS1 WWC1 WWTR1 YAP1 YES1 ZC3HAV1 ZFP36L1 ZHX2 ZHX3 ZIC2
Column: 41598_2020_79740_MOESM2_ESM.xlsx-FGCN_from_AD_and_Normal_samples-AD2
Caption: between the AD and control samples using a formula modified from Lui et al. **2**  Supplementary Table 2

Genes (38): C1QA C1QB C1QC C3 C3AR1 CASP1 CD14 CD300A CMTM7 CSF1R CTSS CYBA FCGR2A HCK HCLS1 HLA-DMB HLA-DRA IFI30 IL10RA ITGB2 LAIR1 LAPTM5 LAT2 LCP1 MS4A6A MS4A7 NCKAP1L PYCARD PYGL SASH3 SCIN SERPINA1 SIGLEC10 SLA SLC2A5 TLR2 TYROBP VSIG4
Column: 41598_2020_79740_MOESM2_ESM.xlsx-FGCN_from_AD_and_Normal_samples-AD3
Caption: between the AD and control samples using a formula modified from Lui et al. **2**  Supplementary Table 2

Genes (32): ATG3 BZW1 C11orf58 CHMP2B DCTN4 DCTN6 ECHDC1 EMC7 ENOPH1 FBXL5 FBXO38 GABARAPL2 GDI2 JKAMP LMBRD1 NPM1 PDCD10 PIGK PSMD10 RNF139 SBDS SEL1L SLC35A5 SRP54 STX12 STX7 UBE2A UBE2E1 UNC50 VAMP7 VBP1 YWHAQ
Column: 41598_2020_79740_MOESM2_ESM.xlsx-FGCN_from_AD_and_Normal_samples-AD4
Caption: between the AD and control samples using a formula modified from Lui et al. **2**  Supplementary Table 2

Genes (28): ANKRD40 ANP32B BCAS1 CASC3 CENPB DYNC1LI2 EBF4 EEF1D EIF5B FBXW4 HIPK2 KIF1C KIF5B LPAR1 MAP4 MCM7 MPST MTURN NFKBIB PAIP2B PKP4 PLEKHB1 SMARCC1 TGFB3 WNK1 WWC3 ZBTB47 ZCCHC24
Column: 41598_2020_79740_MOESM2_ESM.xlsx-FGCN_from_AD_and_Normal_samples-AD5
Caption: between the AD and control samples using a formula modified from Lui et al. **2**  Supplementary Table 2

Genes (28): ANLN C21orf91 CAPN3 CLCA4 CLDN11 CLDND1 CNP CNTN2 DBNDD2 DIP2B DOCK5 ENPP2 ERBB3 ERMN EVI2A FRMD4B KLK6 LRRC1 NPC1 PIP4K2A PLP1 RASGRP3 SGK1 SLC31A2 SLC44A1 TF TTYH2 UGT8
Column: 41598_2020_79740_MOESM2_ESM.xlsx-FGCN_from_AD_and_Normal_samples-AD6
Caption: between the AD and control samples using a formula modified from Lui et al. **2**  Supplementary Table 2

Genes (21): BOK CDC42EP2 DNM2 EFHD1 FAM222A GLTP HIP1 KIF13B LSS LZTS2 NDE1 NDRG1 PREX1 RHOG RTKN SOX10 SOX8 SUN2 SYNGR2 TJAP1 TTYH2
Column: 41598_2020_79740_MOESM2_ESM.xlsx-FGCN_from_AD_and_Normal_samples-AD7
Caption: between the AD and control samples using a formula modified from Lui et al. **2**  Supplementary Table 2

Genes (21): ACSL5 CLDN5 CYYR1 DOCK6 ESAM FGR HYAL2 ICAM2 IL4R ITGA5 ITPR3 LRRC32 MMRN2 NEDD9 NXN PEAR1 STARD8 TAGLN2 TCN2 TGFB1I1 TGM2
Column: 41598_2020_79740_MOESM2_ESM.xlsx-FGCN_from_AD_and_Normal_samples-AD8
Caption: between the AD and control samples using a formula modified from Lui et al. **2**  Supplementary Table 2

Genes (21): PFDN5 RPL22 RPL23 RPL24 RPL27 RPL30 RPL34 RPL35A RPL5 RPL6 RPL7 RPS15A RPS18 RPS20 RPS23 RPS24 RPS25 RPS27 RPS27A RPS3A RPS7
Column: 41598_2020_79740_MOESM2_ESM.xlsx-FGCN_from_AD_and_Normal_samples-AD9
Caption: between the AD and control samples using a formula modified from Lui et al. **2**  Supplementary Table 2

Genes (17): ACADSB AGL DNAJC10 EXOC1 GLT8D1 HLTF LRRC40 MBTPS2 MFSD8 NMD3 NUP133 PEX3 RRM1 SNX4 SRP54 STX12 TOP2B
Column: 41598_2020_79740_MOESM2_ESM.xlsx-FGCN_from_AD_and_Normal_samples-AD10
Caption: between the AD and control samples using a formula modified from Lui et al. **2**  Supplementary Table 2

Genes (14): DOCK6 ECE1 EHD2 ISYNA1 ITGB5 LAMB2 MAVS MGAT1 NXN PDGFRB PTH1R RXRA SLC12A7 SLC6A12
Column: 41598_2020_79740_MOESM2_ESM.xlsx-FGCN_from_AD_and_Normal_samples-AD11
Caption: between the AD and control samples using a formula modified from Lui et al. **2**  Supplementary Table 2

Genes (11): AIF1L BCAS1 DAAM2 FGF1 GAB2 LHPP LPAR1 MBP MOBP PAIP2B SEPTIN4
Column: 41598_2020_79740_MOESM2_ESM.xlsx-FGCN_from_AD_and_Normal_samples-AD12
Caption: between the AD and control samples using a formula modified from Lui et al. **2**  Supplementary Table 2

Genes (10): CLIC1 IFITM1 IFITM2 IFITM3 IL1R1 IL4R RNF144B SRGN TAGLN2 YBX3
Column: 41598_2020_79740_MOESM2_ESM.xlsx-FGCN_from_AD_and_Normal_samples-AD13
Caption: between the AD and control samples using a formula modified from Lui et al. **2**  Supplementary Table 2

Genes (10): BNIP2 GNA13 ITGB1 KAT2B LIFR NEK7 QKI TCF12 TMEM123 YES1
Column: 41598_2020_79740_MOESM2_ESM.xlsx-FGCN_from_AD_and_Normal_samples-AD14
Caption: between the AD and control samples using a formula modified from Lui et al. **2**  Supplementary Table 2

Genes (10): RPL11 RPL23A RPL27A RPL29 RPL37 RPS11 RPS12 RPS27 RPS4X RPS5
Column: 41598_2020_79740_MOESM2_ESM.xlsx-FGCN_from_AD_and_Normal_samples-AD15
Caption: between the AD and control samples using a formula modified from Lui et al. **2**  Supplementary Table 2

Genes (1000): AAMP AASDHPPT ABCE1 ABRACL ACADVL ACOT7 ACP1 ACSL3 ACTR10 ACTR1B ACTR3 ACTR3B ACTR6 ADAM22 ADAM23 ADO ADSS2 AFG3L2 AGGF1 AGK AK5 AKAP11 AKAP5 ALDOA ALS2 AMN1 AMPH ANKMY2 ANKRD13C ANKRD46 ANXA6 AP1M1 AP1S2 AP2A2 AP2M1 AP2S1 AP3M2 AP5M1 APBA2 APLP2 APOO ARAP1 ARCN1 ARF4 ARFGEF2 ARHGEF1 ARHGEF9 ARK2N ARL8B ARMCX1 ARMCX5 ARPC3 ARPC5L ASH2L ATAD1 ATCAY ATF2 ATL1 ATP1A1 ATP2A2 ATP2B2 ATP6AP1 ATP6AP2 ATP6V0D1 ATP6V1A ATP6V1B2 ATP6V1C1 ATP6V1D ATP6V1E1 ATP6V1G2 ATP8A2 ATP9A ATRN ATXN10 ATXN7L3B AUH AVL9 AZIN1 B3GALNT1 B4GALT5 B4GALT6 BABAM1 BAG4 BASP1 BCAP29 BCAS2 BCAT1 BDP1 BECN1 BEND6 BEX1 BEX2 BEX4 BLOC1S2 BLTP3B BMERB1 BMPR2 BTBD1 BTBD10 BTF3L4 BTRC C11orf58 C11orf87 C18orf21 C1QBP C1orf216 C2CD2L C2CD5 C2orf80 C3orf80 C5orf22 C6orf120 CAB39 CACNA2D1 CACNA2D3 CACNB4 CACYBP CADPS CADPS2 CALM1 CAMK1G CAMK2D CAMK4 CAMKV CAMSAP2 CAND1 CAP2 CAPRIN1 CBLN2 CBLN4 CCDC6 CCK CCKBR CCNC CCND2 CCNDBP1 CCNH CCT4 CCT5 CCT6A CCT7 CCT8 CD200 CD99L2 CDC123 CDC37L1 CDH10 CDH13 CDH8 CDK14 CDK17 CDK5 CDKN1B CEP15 CEP41 CEP57 CERS6 CFLAR CHCHD6 CHGB CHL1 CHM CHMP2B CHMP5 CHN1 CHP1 CHRM3 CIAO1 CISD2 CKAP5 CKMT1A CLASP2 CLASRP CLCN3 CLCN4 CLEC2L CLINT1 CLSTN1 CLTC CMAS CNR1 CNRIP1 CNTN4 COPS2 COPS3 COPS4 COPS5 COPS7A COPS8 COX14 COX5A COX6C COX7B COX7C COXFA4 CRBN CREG2 CRMP1 CRYM CSNK2A1 CSTF2T CUL1 CUL2 CXXC1 CYCS CYRIA CYRIB DACH2 DCAF6 DCK DCLK1 DCTN2 DCTN3 DCTN4 DCUN1D4 DDB1 DDHD2 DDX1 DDX25 DGKB DHX30 DIRAS1 DIRAS2 DLAT DLG3 DLGAP1 DMXL1 DMXL2 DNAJA2 DNAJB14 DNAJB9 DNAJC10 DNAJC19 DNAJC5 DNAJC6 DNM1L DOCK3 DPP10 DR1 DSTN DYNC1I1 DYNC1I2 DYNC1LI1 DYNC2LI1 DYNLT3 EBAG9 EBNA1BP2 ECHDC1 EEF1D EEF1E1 EEIG2 EHBP1 EHD3 EID1 EID2 EID2B EIF1B EIF4A2 EIF4E3 EIF5A2 EIF6 ELAVL4 ELMOD1 ELOVL4 EMC4 ENC1 ENO2 ENPP4 ENTPD4 ENTPD6 EPDR1 EPHA4 EPHA5 EPHX4 EPS15 ERLEC1 ERP29 ESRRG EXOC1 EXOC6 EXOC8 EXTL2 FABP3 FAM131A FAM131B FAM168B FAM169A FAM174A FAM20B FAM216A FAM220A FAM3C FARSB FBLL1 FBXL2 FBXO28 FBXO3 FBXO9 FEM1B FGF12 FGF13 FH FIBP FOXJ3 FOXK2 FRMPD4 FUNDC1 FYTTD1 G3BP2 GABARAPL1 GABARAPL2 GABRA1 GABRA5 GABRD GABRG2 GAD1 GAD2 GCC2 GDAP1 GDI2 GET1 GET3 GHITM GLCCI1 GLMN GLO1 GLOD4 GLRB GLS GLT1D1 GMPS GNAI1 GNAI2 GNG2 GNG3 GNL1 GNL3 GNPDA2 GOLT1B GOPC GOT1 GOT2 GPD1L GPI GPR158 GPRASP1 GPRASP3 GRIA4 GRIN2A GRM5 GRM7 GRSF1 GSK3B GSKIP GSPT2 GSTA4 GSTO1 GTF2B GTF2H1 H2AZ1 HABP4 HACE1 HARS1 HCCS HCN1 HDAC2 HDAC7 HDIP1 HEATR5B HENMT1 HIF3A HINT1 HLF HLTF HMGCLL1 HMOX2 HOOK1 HPCAL4 HPRT1 HSPA12A HSPA13 HSPA4L HSPA8 HSPH1 IARS1 IARS2 IDH3A IDH3B IFT57 IMMT IMP3 INPP4A INPP5F INSIG2 IPO5 IPO7 IQSEC1 IRGQ ISCA1 ISCU ITFG1 ITPR1 JAZF1 JKAMP KCNAB1 KCND2 KCND3 KCNJ3 KGD4 KIAA0513 KIAA1549L KIF3C KIFAP3 KLC1 KLHL12 KLHL7 KPNA4 KRAS KRT222 LAMP5 LAMTOR3 LANCL1 LDB2 LETMD1 LGALSL LHFPL4 LIN7B LMBRD2 LMO4 LNX1 LONRF2 LRP11 LRRC20 LRRC40 LRRC47 LRRC7 LRRTM4 LSM11 LTN1 LYRM1 LYSMD2 LZTFL1 MAD2L1 MAD2L1BP MADD MAGED1 MAGEH1 MAL2 MAP2K1 MAP2K4 MAP4K3 MAP9 MAPK1 MAPK10 MAPK9 MARK1 MAST3 MAT2B MATR3 MBNL2 MBTPS2 MCF2 MCFD2 MCM4 MDH1 MDH2 MDP1 MEAF6 MEF2A METAP1 MKKS MKRN1 MKX MLLT11 MMADHC MOAP1 MOB3A MOB4 MOCS2 MORF4L2 MPC2 MPP1 MPPED1 MRPL3 MRPL35 MRPL37 MRPS18C MRPS27 MRPS33 MRPS35 MSH2 MTA3 MTDH MTMR2 MTMR6 MTMR9 MTSS2 MTX2 MYCBP2 MYO5A NAA20 NAA30 NAA50 NAP1L2 NAP1L3 NAP1L5 NAPB NAPG NARS1 NCALD NCDN NCEH1 NCKAP1 NCOA7 NDEL1 NDFIP1 NDFIP2 NDRG3 NDRG4 NDST3 NDUFA12 NDUFA5 NDUFA8 NDUFAB1 NDUFAF4 NDUFAF5 NDUFB6 NDUFC2 NDUFS3 NDUFV1 NECAB1 NECAP1 NEDD8 NEGR1 NELL2 NETO1 NEUROD6 NFU1 NGEF NGLY1 NGRN NHP2 NIF3L1 NIT2 NKIRAS1 NKRF NLK NME1 NME5 NMNAT2 NOL4 NPTN NRAS NRBF2 NRCAM NRN1 NRSN1 NSG1 NUAK1 NUDT21 NXPH1 OAT OCRL OGDHL OLA1 OLFM1 OLFM3 OPA1 OPCML OPN3 ORC4 OXR1 PAFAH1B1 PAIP1 PAIP2 PAK1 PAK3 PAK4 PANK1 PARG PARM1 PARP2 PCMT1 PCNP PCSK2 PDCD10 PDE4D PDHB PDHX PDK3 PDP1 PDS5B PEF1 PEG3 PELI3 PEX11B PEX19 PFKM PFKP PFN2 PGAM1 PGAP4 PGK1 PGM2L1 PHLPP2 PHTF1 PI4KA PID1 PIGK PIK3CB PIK3R1 PIM2 PIP4K2C PITHD1 PJA2 PKM PLCB4 PLCL2 PLD3 PLEKHB2 PLK2 PLXNC1 PNMA1 PNMA2 PNMA3 POLR2B POP4 POP7 PPEF1 PPIA PPIL1 PPIP5K2 PPM1E PPM1L PPME1 PPP1R12A PPP1R13L PPP1R2 PPP1R3F PPP1R7 PPP2CA PPP2R2B PPP2R5C PPP3CB PRDX2 PRDX5 PREP PREPL PRKACB PRKAR1A PRKAR1B PRKAR2B PRKCB PRKCE PRMT5 PRMT8 PRPF6 PRPS1 PRPS2 PRR14 PSD3 PSMA1 PSMA5 PSMB6 PSMB7 PSMC2 PSMC6 PSMD10 PSMD14 PSMD3 PSMD8 PSMG1 PTP4A1 PTPN5 PTPRN2 PTS QPCT RAB11A RAB15 RAB18 RAB1A RAB22A RAB27B RAB2A RAB3C RAB3GAP1 RAB5A RAB6A RAB6B RAB9B RABGAP1L RAD1 RAD23B RAE1 RALB RAN RANBP6 RANBP9 RAP1GDS1 RAPGEF2 RAPGEF3 RAPGEF5 RAPH1 RARS1 RASA1 RBCK1 RBFOX2 RBM18 RCAN2 RCN2 REEP1 REEP5 REPS2 RFK RFX1 RGS4 RGS7 RHOT1 RLIM RNF11 RNF175 RNF41 RNF6 RNGTT RNMT RNPEPL1 RPA2 RPA3 RPAP3 RPL26L1 RPRD1A RPS6KC1 RRAGA RSL24D1 RSPO2 RTCB RTN1 RTN3 RTN4 RTN4IP1 RTN4RL1 RWDD2A SAE1 SC5D SCAI SCAMP1 SCAMP2 SCAMP5 SCCPDH SCG2 SCG5 SCN1A SCN2A SCN2B SCN4B SCOC SCYL2 SDHB SDR16C5 SEC23A SEC61G SEH1L SEL1L SERINC1 SERINC3 SERPINI1 SGTB SH3BGRL2 SH3GL2 SKIC8 SKP1 SLC11A2 SLC12A5 SLC12A9 SLC16A14 SLC17A7 SLC25A12 SLC25A14 SLC25A3 SLC25A32 SLC25A4 SLC25A40 SLC25A46 SLC27A1 SLC27A4 SLC2A13 SLC30A3 SLC30A9 SLC35A5 SLC35F3 SLC39A10 SLC45A1 SLC6A15 SLC9A6 SLU7 SMAP2 SMIM12 SMIM13 SMIM43 SMYD3 SNAP25 SNAP91 SNCA SNCB SNRPN SNX10 SNX2 SNX3 SNX30 SNX4 SOD1 SORBS3 SOX13 SPIN1 SPINT2 SRP54 SRP68 SSBP1 SSX2IP ST6GALNAC5 ST8SIA3 STAM STAMBPL1 STAU2 STK32C STMN2 STX12 STX1A STXBP1 STXBP5 STXBP5L STYK1 SUB1 SUCLA2 SULT4A1 SUMO1 SV2A SV2B SVOP SYBU SYDE1 SYN2 SYNJ1 SYNPR SYT11 SYT13 SYT4 SZRD1 TAB3 TAC1 TADA1 TAFA1 TAFA2 TBC1D7 TBC1D9 TBCC TBK1 TCEAL1 TCEAL2 TCEAL8 TCERG1 TCF3 TDP2 TERF2IP TESPA1 THOC7 THRB THY1 THYN1 TIMM17A TLK1 TM2D2 TM9SF2 TMED3 TMEM106B TMEM126B TMEM130 TMEM132B TMEM135 TMEM14A TMEM150A TMEM151B TMEM161B TMEM17 TMEM178B TMEM33 TMEM38A TMEM59L TMEM65 TMEM70 TMOD2 TMX3 TMX4 TOLLIP TOMM20 TOMM22 TOMM5 TOPBP1 TOR1A TP53I13 TPBG TPI1 TPM3 TRABD TRAPPC11 TRAPPC13 TRAPPC6B TRIM23 TRIM37 TRNP1 TRUB1 TRUB2 TSFM TSN TSNAX TSPAN13 TSPAN5 TSPYL1 TSPYL4 TSPYL5 TTBK2 TTC33 TTC9 TTLL1 TUB TUBA1B TUBA4A TUBB TUBB3 TUBB4B TUSC3 TXNDC9 TYK2 UBA3 UBA5 UBE2D3 UBE2E3 UBE2K UBE2N UBE2QL1 UBE2T UBE2V2 UBE3C UBFD1 UBP1 UBQLN1 UBR1 UBR3 UBXN2B UCHL1 UGCG UGP2 UNC13A UQCC4 UQCRC1 UQCRC2 UQCRFS1 UQCRH UROD USP11 USP14 USP33 VAMP7 VBP1 VCPIP1 VDAC1 VDAC2 VIP VKORC1L1 VPS26B VPS29 VPS35 VPS36 VPS41 VSNL1 VSTM2A VTA1 WASL WDR47 WDR7 WSB2 XK XPR1 XRCC5 XRCC6 YARS1 YEATS4 YME1L1 YPEL5 YTHDC2 YWHAG YWHAH YWHAQ ZBTB11 ZFAND1 ZNF25 ZNF329 ZNF365 ZNF711 ZYG11B
Column: 41598_2020_79740_MOESM2_ESM.xlsx-FGCN_from_AD_and_Normal_samples-N1
Caption: between the AD and control samples using a formula modified from Lui et al. **2**  Supplementary Table 2

Genes (66): ABCG4 ALDOA AP2A1 ATP13A2 ATP1A3 ATP6V0D1 CACNB1 CACNG3 CEP170B CHRM1 CLIP3 CLPTM1 CNTNAP1 COL26A1 CPLX1 CPNE5 DAGLA DBNDD1 DMTN EEF1A2 EFNB3 FAIM2 GNG3 GRINA KATNB1 KCNAB2 KCNH3 KLC2 KTN1 L1CAM LYNX1 MAP1S MAP6 MARCHF4 MARK4 MAST1 MBOAT7 MLF2 MYPOP NAPA NCKIPSD NRGN NRSN2 PIANP PIP5K1C PTPRN RAB3A RBFOX3 RTN2 RTN4R RUSC1 SEPTIN3 SEZ6 SEZ6L2 SIN3B SLC17A7 SLC4A3 SLC6A17 SPTBN2 STX1B SYN1 SYT3 SYT5 THY1 TUBG1 UBE2O
Column: 41598_2020_79740_MOESM2_ESM.xlsx-FGCN_from_AD_and_Normal_samples-N2
Caption: between the AD and control samples using a formula modified from Lui et al. **2**  Supplementary Table 2

Genes (46): ADIPOR2 ANLN C21orf91 CAPN3 CD9 CLDN11 CLDND1 CLMN CNDP1 CNTN2 COL4A5 CREB5 DBNDD2 ELOVL1 ENPP2 ERBB3 ERMN EVI2A FAM107B GPR37 KLK6 MOG MTUS1 NINJ2 NPC1 PIP4K2A PLD1 PLLP PLP1 QKI RASSF2 REEP3 RHOU SLAIN1 SLC31A2 SLC44A1 TF TGFA TMCC3 TMEM144 TMEM165 TMEM98 TRIM59 TTYH2 UGT8 ZDHHC9
Column: 41598_2020_79740_MOESM2_ESM.xlsx-FGCN_from_AD_and_Normal_samples-N3
Caption: between the AD and control samples using a formula modified from Lui et al. **2**  Supplementary Table 2

Genes (35): AIF1L BCAS1 BOK CERS2 DAAM2 EFHD1 FGF1 FNBP1 GLTP HIP1 HIPK2 KIF13A KIF5B LPAR1 MAP4K4 MBP MOBP OLIG1 OLIG2 PAIP2B PAQR6 PLAAT3 PLOD3 PREX1 RASSF2 S100B SEPTIN4 SMARCC1 SOX8 TFEB TJAP1 TJP1 TP53INP2 TTYH2 ZCCHC24
Column: 41598_2020_79740_MOESM2_ESM.xlsx-FGCN_from_AD_and_Normal_samples-N4
Caption: between the AD and control samples using a formula modified from Lui et al. **2**  Supplementary Table 2

Genes (25): ACKR3 AHNAK ALDH6A1 ARHGEF26 ATP1A2 CYBRD1 FOXO1 GABRG1 GJA1 GOLIM4 LRP4 MRO MSI2 NOTCH2 PDLIM5 PREX2 PTPRZ1 RIN2 S1PR1 SASH1 SOX9 TMT1A TP53BP2 YAP1 ZNRF3
Column: 41598_2020_79740_MOESM2_ESM.xlsx-FGCN_from_AD_and_Normal_samples-N5
Caption: between the AD and control samples using a formula modified from Lui et al. **2**  Supplementary Table 2

Genes (21): C1QA C1QB C1QC C3 C3AR1 CD14 CD300A CD74 CSF1R FCGR1A FCGR2A HCK HCLS1 IFI30 ITGB2 LAPTM5 RHBDF2 SASH3 SLC2A5 TREM2 VSIG4
Column: 41598_2020_79740_MOESM2_ESM.xlsx-FGCN_from_AD_and_Normal_samples-N6
Caption: between the AD and control samples using a formula modified from Lui et al. **2**  Supplementary Table 2

Genes (19): RPL22 RPL24 RPL27 RPL30 RPL32 RPL34 RPL35A RPL37A RPL5 RPL6 RPS15A RPS18 RPS20 RPS24 RPS25 RPS27A RPS4X RPS7 TMA7
Column: 41598_2020_79740_MOESM2_ESM.xlsx-FGCN_from_AD_and_Normal_samples-N7
Caption: between the AD and control samples using a formula modified from Lui et al. **2**  Supplementary Table 2

Paper: PMC7801680 (part 2 of 3)
